Paper: PMC11383598 (part 1 of 2)
Source: Rummagene, which extracts columns of genes from supplementary tables. Genes are given as human symbols even where the study used another organism, and not in the table's order.

Column: jciinsight-9-178213-s206.xlsx-Figure_7A-B__nanostring-TargetName; jciinsight-9-178213-s206.xlsx-Figure_7_A-B__nanostring-TargetName; jciinsight-9-178213-s206.xlsx-Figure_7A-B__Nanostring-TargetName
Genes (1794): A2M ABCB1 ABCF1 ABL1 ACOT12 ACSF3 ACTA2 ACTB ACTR3B ACVR1B ACVR1C ACVR2A ACY1 ADA ADAM12 ADGRE1 ADGRE5 ADH4 ADH6 ADM ADORA2A AFDN AICDA AIRE AKAP1 AKR1C4 AKT1 AKT2 AKT3 ALCAM ALDOA ALDOC ALK ALKBH2 ALKBH3 AMBP AMER1 AMH ANGPT1 ANGPT2 ANGPTL4 ANKRD28 ANLN ANP32B ANXA1 APC APH1B API5 APLNR APOA1 APOA2 APOA4 APOB APOC2 APOC3 APOE APOL6 APOM APP AQP9 AR AREG ARG1 ARG2 ARID1A ARID1B ARID2 ARMH3 ARNT ARNT2 ASCL1 ASL ASNS ASPA ASPG ASPNAT ASXL1 ATF1 ATF2 ATF3 ATG10 ATG12 ATG16L1 ATG5 ATG7 ATM ATOX1 ATP11C ATP2A2 ATP5F1D ATP5ME ATR ATRX AURKA AURKB AXIN1 AXIN2 AXL B2M BAD BAG1 BAGE BAIAP3 BAMBI BAP1 BATF BATF3 BAX BBC3 BBS1 BCAT1 BCL10 BCL2 BCL2A1 BCL2L1 BCL6 BCL6B BCOR BDNF BID BIRC3 BIRC5 BIRC7 BLK BLM BLNK BLVRA BMI1 BMP2 BMP4 BMP5 BMP6 BMP7 BMP8A BMPR1B BNIP3 BNIP3L BRAF BRCA1 BRCA2 BRD2 BRD3 BRD4 BRD7 BRIP1 BST1 BST2 BTK BTLA C1QA C1QB C1QBP C1R C1S C2 C3 C3AR1 C4B C4BPA C5 C5AR1 C6 C7 C8A C8B C8G C9 CACNA1C CACNA1D CACNA1E CACNA1G CACNA1H CACNA2D1 CACNA2D2 CACNA2D3 CACNA2D4 CACNB2 CACNB3 CACNB4 CACNG1 CACNG4 CACNG6 CALML3 CALML5 CALML6 CAMK2B CAMP CAPN2 CARD11 CARD9 CASP1 CASP10 CASP12 CASP3 CASP7 CASP8 CASP9 CBL CBLC CCL1 CCL11 CCL13 CCL14 CCL15 CCL16 CCL17 CCL18 CCL19 CCL2 CCL20 CCL21 CCL22 CCL23 CCL24 CCL25 CCL26 CCL27 CCL28 CCL4 CCL5 CCL7 CCL8 CCNA1 CCNA2 CCNB1 CCNB3 CCND1 CCND2 CCND3 CCNE1 CCNE2 CCNO CCR1 CCR2 CCR3 CCR4 CCR5 CCR6 CCR7 CCR9 CCRL2 CD14 CD160 CD163 CD164 CD180 CD19 CD1A CD1B CD1C CD1D CD1E CD2 CD200 CD207 CD209 CD22 CD24 CD244 CD247 CD27 CD274 CD276 CD28 CD300A CD33 CD34 CD36 CD37 CD38 CD3D CD3E CD3G CD4 CD40 CD40LG CD44 CD46 CD47 CD48 CD5 CD53 CD55 CD58 CD59 CD6 CD63 CD68 CD69 CD7 CD70 CD74 CD79A CD79B CD80 CD81 CD83 CD84 CD86 CD8A CD8B CD9 CD96 CD99 CDC14A CDC14B CDC20 CDC25A CDC25B CDC25C CDC6 CDC7 CDH1 CDH11 CDH2 CDH3 CDH5 CDK1 CDK2 CDK4 CDK6 CDKN1A CDKN1B CDKN1C CDKN2A CDKN2B CDKN2C CDKN2D CEACAM1 CEACAM3 CEACAM6 CEACAM8 CEBPA CEBPB CEBPE CENPF CEP55 CES3 CFB CFD CFI CFP CGAS CHAD CHEK1 CHEK2 CHIT1 CHUK CIC CKLF CLCF1 CLEC14A CLEC4A CLEC4C CLEC4E CLEC5A CLEC6A CLEC7A CLU CMA1 CMKLR1 CMTM4 CMTM6 CNOT2 CNTFR COL11A1 COL11A2 COL17A1 COL1A1 COL1A2 COL24A1 COL27A1 COL2A1 COL3A1 COL4A3 COL4A4 COL4A5 COL4A6 COL5A1 COL5A2 COL6A3 COL6A6 COLEC12 COMP COX4I1 COX5B COX6A1 COX6B1 COXFA4L2 CPA3 CPSF7 CR1 CR2 CRABP2 CREB1 CREB3L1 CREB3L3 CREB3L4 CREB5 CREBBP CRLF2 CRP CSF1 CSF1R CSF2 CSF2RB CSF3 CSF3R CST2 CT45A1 CTAG1B CTAGE1 CTCFL CTLA4 CTNNB1 CTSG CTSH CTSL CTSS CTSW CUL1 CX3CL1 CX3CR1 CXADR CXCL1 CXCL10 CXCL11 CXCL12 CXCL13 CXCL14 CXCL16 CXCL2 CXCL3 CXCL5 CXCL6 CXCL8 CXCL9 CXCR1 CXCR2 CXCR3 CXCR4 CXCR5 CXCR6 CXXC4 CXXC5 CYBB CYFIP2 CYLD CYP19A1 CYP8B1 DAB2 DACH2 DAXX DDB2 DDIT3 DDIT4 DDX43 DEFB1 DEFB134 DEPTOR DGLUCY DIPK2B DKK1 DKK2 DKK4 DLL1 DLL3 DLL4 DMBT1 DNAJC14 DNMT1 DNMT3A DOCK9 DPP4 DSC3 DSP DST DTX1 DTX3 DTX3L DTX4 DUOX1 DUSP1 DUSP10 DUSP2 DUSP4 DUSP5 DUSP6 DUSP8 E2F1 E2F3 E2F4 E2F5 EBI3 ECSIT EDN1 EFNA1 EFNA2 EFNA3 EFNA5 EGF EGFR EGR1 EGR2 EHHADH EIF2AK2 EIF2B4 EIF4EBP1 EIF5AL1 ELANE ELK1 ELMO1 ELOB ENDOG ENG ENO1 ENTPD1 EOMES EP300 EPCAM EPHA2 EPM2AIP1 EPO EPOR ERBB2 ERCC2 ERCC3 ERCC6 ERG ERO1A ESR1 ESR2 ETS1 ETS2 ETV1 ETV4 ETV7 EWSR1 EXO1 EYA1 EZH2 F12 F13A1 F2RL1 FAAP24 FADD FAM124B FANCA FANCB FANCC FANCE FANCF FANCG FANCL FAP FAS FASLG FBP1 FBXW7 FCAR FCER1A FCER1G FCER2 FCGR1A FCGRT FCN1 FCRL2 FEN1 FEZ1 FGF1 FGF10 FGF11 FGF12 FGF13 FGF14 FGF16 FGF17 FGF18 FGF19 FGF2 FGF20 FGF21 FGF22 FGF23 FGF3 FGF4 FGF5 FGF6 FGF7 FGF8 FGF9 FGFR1 FGFR2 FGFR3 FGFR4 FH FLG FLNA FLNB FLNC FLT1 FLT3 FLT3LG FN1 FOLH1 FOS FOSL1 FOXA1 FOXA2 FOXC1 FOXJ1 FOXL2 FOXM1 FOXO4 FOXP3 FPR1 FPR2 FPR3 FST FSTL3 FUBP1 FUT4 FUT5 FUT7 FUT8 FYN FZD1 FZD10 FZD2 FZD3 FZD4 FZD5 FZD6 FZD7 FZD8 FZD9 G6PD GABPA GADD45A GADD45B GADD45G GADL1 GAGE1 GAS1 GATA1 GATA2 GATA3 GBP1 GBP2 GBP4 GDF15 GDF6 GHR GIMAP4 GIMAP6 GLI1 GLI3 GLS GLUD1 GLUL GMIP GNA11 GNAQ GNAS GNG12 GNG4 GNG7 GNGT1 GNLY GOT1 GOT2 GPC4 GPI GPR160 GPSM3 GPT GPX1 GPX4 GRB2 GRB7 GRIA3 GRIN1 GRIN2A GRIN2B GSK3B GTF2H3 GTF3C1 GUSB GZMA GZMB GZMH GZMK GZMM H2AX H3-3A H3-5 H3C10 H3C2 H3C8 HACD2 HAMP HAVCR2 HCK HDAC1 HDAC10 HDAC11 HDAC2 HDAC3 HDAC4 HDAC5 HDAC6 HDC HELLS HERC6 HES1 HES5 HEY1 HGF HHEX HHIP HIF1A HK1 HK2 HLA-A HLA-B HLA-C HLA-DMA HLA-DMB HLA-DOA HLA-DOB HLA-DPA1 HLA-DPB1 HLA-DQA1 HLA-DQA2 HLA-DQB1 HLA-DRA HLA-DRB3 HLA-DRB4 HLA-DRB5 HLA-E HLA-F HLA-G HMGA1 HMGA2 HMGB1 HMGN5 HNF1A HOXA10 HOXA11 HOXA9 HPGD HPRT1 HRAS HSD11B1 HSD17B8 HSP90B1 HSPA1A HSPA2 HSPA6 HSPB1 IBSP ICAM1 ICAM2 ICAM3 ICAM4 ICAM5 ICOS ICOSLG ID1 ID2 ID4 IDH1 IDH2 IDO1 IER3 IFI16 IFI27 IFI35 IFI6 IFIH1 IFIT1 IFIT2 IFIT3 IFITM1 IFITM2 IFNA1 IFNA2 IFNA8 IFNAR1 IFNAR2 IFNB1 IFNG IFNGR1 IFNGR2 IFNL1 IFNL2 IFT70A IGF1 IGF1R IGF2R IGFBP3 IGLL1 IHH IKBKB IKBKE IKBKG IL10 IL10RA IL11 IL11RA IL12A IL12B IL12RB1 IL12RB2 IL13 IL13RA1 IL13RA2 IL15 IL15RA IL16 IL17A IL17B IL17F IL17RA IL17RB IL18 IL18R1 IL18RAP IL19 IL1A IL1B IL1R1 IL1R2 IL1RAP IL1RAPL2 IL1RN IL2 IL20RA IL20RB IL21 IL21R IL22 IL22RA1 IL22RA2 IL23A IL23R IL24 IL25 IL26 IL27 IL2RA IL2RB IL2RG IL3 IL32 IL33 IL33R IL34 IL36R IL3RA IL4 IL4R IL5 IL5RA IL6 IL6R IL6ST IL7 IL7R IL9 ILF3 INHBA INHBB INPP5D IRAK1 IRAK2 IRAK3 IRAK4 IRF1 IRF2 IRF3 IRF4 IRF5 IRF7 IRF8 IRF9 IRGM IRS1 ISG15 ISG20 ITCH ITGA1 ITGA2 ITGA2B ITGA3 ITGA4 ITGA5 ITGA6 ITGA7 ITGA8 ITGA9 ITGAE ITGAL ITGAM ITGAV ITGAX ITGB1 ITGB2 ITGB3 ITGB4 ITGB6 ITGB7 ITGB8 ITK ITPK1 JADE1 JAG1 JAG2 JAK1 JAK2 JAK3 JAM3 JAML JUN JUNB JUP KAT2B KBTBD8 KDM5C KDM6A KDR KEAP1 KIF2C KIR3DL3 KIT KITLG KLF4 KLRB1 KLRC1 KLRD1 KLRF1 KLRG1 KLRK1 KMT2C KMT2D KRAS KRT1 KRT10 KRT14 KRT17 KRT18 KRT19 KRT5 KRT7 KYAT1 L1CAM LAG3 LAIR1 LAIR2 LAMA1 LAMA3 LAMA5 LAMB3 LAMB4 LAMC2 LAMC3 LAMP1 LAMP2 LAMP3 LAT LBP LCK LCN2 LCOR LCP1 LDHA LDHB LEF1 LEFTY1 LEFTY2 LEP LEPR LFNG LGALS3 LGALS9 LGR5 LIF LIFR LIG4 LILRA1 LILRA3 LILRA4 LILRA5 LILRB1 LILRB2 LILRB3 LILRB4 LOXL2 LRP1 LRP2 LRP5 LRP6 LRRC32 LRRN3 LTA LTB LTBP1 LTBR LTF LTK LY6E LY86 LY9 LY96 LYN LYZ MAD2L2 MAF MAGEA1 MAGEA12 MAGEA4 MAGEB2 MAGEC1 MAGEC2 MAML2 MAP2K1 MAP2K2 MAP2K4 MAP2K6 MAP3K1 MAP3K12 MAP3K13 MAP3K14 MAP3K20 MAP3K5 MAP3K7 MAP3K8 MAP4K2 MAPK1 MAPK10 MAPK11 MAPK12 MAPK14 MAPK3 MAPK8 MAPK8IP1 MAPK8IP2 MAPK9 MAPKAPK2 MAPT MARCO MASP1 MASP2 MAVS MBL2 MBNL1 MBNL3 MCAM MCAT MCL1 MCM2 MCM4 MCM5 MCM7 MDC1 MDM2 MDM4 ME2 MECOM MED12 MEF2C MEFV MELK MEN1 MERTK MET MFGE8 MFNG MGMT MIA MIB1 MICA MICB MIF MKI67 MLANA MLF1 MLH1 MLLT3 MLPH MME MMP1 MMP11 MMP3 MMP7 MMP9 MMRN2 MNAT1 MNX1 MPL MPO MPPED1 MR1 MRC1 MRE11 MRM2 MRPL19 MS4A1 MS4A2 MS4A4A MS4A6A MSH2 MSH6 MSR1 MSRB2 MST1R MTF1 MTF2 MTOR MUC1 MUC4 MUTYH MX1 MXI1 MYB MYBL2 MYC MYCN MYCT1 MYD88 NAALAD2 NANOG NASP NAT1 NBN NCAM1 NCF4 NCOR1 NCOR2 NCR1 NDC1 NDC80 NDUFA1 NDUFA11 NDUFA12 NDUFA13 NDUFA2 NDUFA3 NDUFA6 NDUFA7 NDUFB1 NDUFB10 NDUFB11 NDUFB4 NDUFB7 NDUFB8 NDUFS7 NDUFS8 NECTIN1 NECTIN2 NEFL NEIL1 NF1 NF2 NFAM1 NFATC1 NFATC2 NFATC3 NFATC4 NFE2L2 NFIL3 NFKB1 NFKB2 NFKBIA NFKBIE NFKBIZ NGF NGFR NID2 NKD1 NKG7 NKX2-1 NKX3-1 NLRC5 NLRP3 NOD1 NOD2 NODAL NOG NOS1 NOS2 NOS3 NOTCH1 NOTCH2 NOTCH3 NOX1 NPM1 NPM2 NR3C1 NR4A1 NR4A3 NRAS NRDE2 NRP1 NSD1 NSD2 NSD3 NT5E NTF3 NTHL1 NTRK1 NTRK2 NUF2 NUMBL NUP107 NUPR1 OAS1 OAS2 OAS3 OASL OAT OAZ1 OLFML2B OLR1 OPN3 ORC6 OSM OTC OTOA P2RY13 P4HA1 P4HA2 PAK3 PAK5 PALMD PARP12 PARP4 PARP9 PASD1 PAX3 PAX5 PAX8 PBK PBRM1 PBX1 PBX3 PC PCK1 PCK2 PCNA PDCD1 PDCD1LG2 PDGFA PDGFB PDGFC PDGFD PDGFRA PDGFRB PDK1 PDPN PDZK1IP1 PEBP1 PECAM1 PF4 PFKFB3 PFKM PGF PGM2 PGPEP1 PGR PHF6 PHGDH PIAS4 PIK3CA PIK3CB PIK3CD PIK3CG PIK3R1 PIK3R2 PIK3R3 PIK3R5 PIM1 PIN1 PITX2 PKM PKMYT1 PKP3 PLA1A PLA2G10 PLA2G1B PLA2G2A PLA2G3 PLA2G4A PLA2G4C PLA2G4E PLA2G4F PLA2G5 PLA2G6 PLAT PLAU PLAUR PLCB1 PLCB4 PLCE1 PLCG2 PLD1 PLK1 PLOD2 PMAIP1 PMCH PMEL PML PMS2 PNMA1 PNOC POLB POLD1 POLD4 POLE2 POLR1B POLR1G POLR2A POLR2D POLR2H POLR2J POU2AF1 POU2F2 POU5F1 PPARG PPARGC1A PPARGC1B PPBP PPL PPP2CB PPP2R1A PPP2R2B PPP2R2C PPP2R3A PPP3CA PPP3CB PPP3CC PPP3R1 PPP3R2 PRAME PRC1 PRDM1 PRDX5 PRF1 PRG2 PRKAA2 PRKACA PRKACB PRKACG PRKAR1B PRKAR2A PRKAR2B PRKCA PRKCB PRKCD PRKCE PRKCG PRKDC PRKX PRL PRLR PRM1 PRMT8 PROM1 PRR5 PRUNE1 PSAT1 PSEN1 PSEN2 PSMB10 PSMB2 PSMB5 PSMB7 PSMB8 PSMB9 PSMC4 PSMD7 PSPH PTCD2 PTCH1 PTCRA PTEN PTGDR2 PTGER4 PTGS2 PTPN11 PTPN5 PTPRC PTPRR PTTG1 PTTG2 PUM1 PURA PVR PVRIG PYCARD PYCR1 PYCR2 PYCR3 RAB7A RAC1 RAC2 RAC3 RAD21 RAD50 RAD51 RAD51C RAD52 RAF1 RAG1 RANBP2 RASA4 RASAL1 RASGRF1 RASGRF2 RASGRP1 RASGRP2 RB1 RBL2 RBP4 RBX1 REL RELA RELB RELN REN REPS1 RET RFC3 RFC4 RGMB RHOA RHOB RICTOR RIGI RIMKLA RIMKLB RIN1 RIPK1 RIPK2 RIPK3 RNF43 RNLS ROBO4 ROCK1 ROPN1 ROR2 RORA RORC RPA3 RPL23 RPL7A RPLP0 RPS27A RPS6 RPS6KA5 RPS6KA6 RPS6KB1 RPTOR RRAD RRAS2 RRM2 RSAD2 RUNX1 RUNX1T1 RUNX3 RXRG RYBP S100A12 S100A7 S100A8 S100A9 S100B SAA1 SAMD9 SAMSN1 SBNO2 SDHA SELE SELENOK SELL SELP SELPLG SEMG1 SERINC1 SERINC2 SERINC3 SERINC5 SERPINA1 SERPINB2 SERPINB5 SERPING1 SERPINH1 SETBP1 SETD2 SF3A1 SF3B1 SFN SFRP1 SFRP2 SFRP4 SFXN1 SGK1 SGK2 SH2B2 SH2D1A SH2D1B SHC1 SHC2 SHC3 SHC4 SIGIRR SIGLEC1 SIGLEC5 SIGLEC8 SIN3A SIRPA SIRPB2 SIRT4 SIX1 SKP1 SKP2 SLAMF1 SLAMF6 SLAMF7 SLC11A1 SLC16A1 SLC16A2 SLC1A5 SLC25A1 SLC2A1 SLC39A6 SLC7A5 SMAD2 SMAD3 SMAD4 SMAD5 SMAD9 SMAP1 SMARCA4 SMARCB1 SMC1A SMC1B SMC3 SMO SMPD3 SNAI1 SNAI2 SNCA SOCS1 SOCS2 SOCS3 SOD1 SOD2 SOS1 SOS2 SOST SOX10 SOX11 SOX17 SOX2 SOX9 SP1 SPA17 SPACA3 SPANXB1 SPIB SPINK1 SPINK5 SPN SPO11 SPOP SPP1 SPRED1 SPRY1 SPRY2 SPRY4 SRD5A2 SREBF1 SRP54 SRR SRSF2 SSX1 SSX4 ST6GAL1 STAG2 STAT1 STAT2 STAT3 STAT4 STAT5B STAT6 STC1 STING1 STK11 STK11IP STMN1 SUV39H2 SYCP1 SYK SYT17 TAB1 TACSTD2 TAF3 TAL1 TANK TAP1 TAP2 TAPBP TAPBPL TBC1D10B TBK1 TBL1XR1 TBP TBX21 TBXAS1 TCF3 TCF7 TCF7L1 TCL1A TCL1B TDO2 TECR TERT TET2 TFDP1 TFE3 TFEB TFRC TGFB1 TGFB2 TGFB3 TGFBR1 TGFBR2 THBD THBS1 THBS4 THEM4 THY1 TIAM1 TICAM1 TICAM2 TIE1 TIGIT TIRAP TLK2 TLR1 TLR10 TLR2 TLR3 TLR4 TLR5 TLR6 TLR7 TLR8 TLR9 TLX1 TMEFF2 TMEM140 TMEM163 TMEM45B TMPRSS2 TMUB2 TNC TNF TNFAIP3 TNFAIP6 TNFRSF10A TNFRSF10B TNFRSF10C TNFRSF10D TNFRSF11A TNFRSF11B TNFRSF12A TNFRSF13B TNFRSF13C TNFRSF14 TNFRSF17 TNFRSF18 TNFRSF1A TNFRSF1B TNFRSF25 TNFRSF4 TNFRSF8 TNFRSF9 TNFSF10 TNFSF11 TNFSF12 TNFSF13 TNFSF13B TNFSF14 TNFSF15 TNFSF18 TNFSF4 TNFSF8 TNFSF9 TNKS TNN TNR TOLLIP TOP2A TOX TP53 TP73 TPI1 TPM1 TPM4 TPO TPR TPTE TRAF1 TRAF2 TRAF3 TRAF6 TRAF7 TRAT1 TREM1 TREM2 TRIM21 TSC1 TSHR TSLP TSPAN7 TTK TTPA TTR TUBB TWF1 TWIST1 TWIST2 TXK TXN2 TXNIP TYK2 TYMP TYMS U2AF1 UBA7 UBB UBC UBE2C UBE2T ULBP2 UQCR10 UQCR11 UQCRQ USP9Y UTY VCAM1 VCAN VEGFA VEGFB VEGFC VEGFD VHL VSIR VTCN1 WDR76 WEE1 WIF1 WIPF1 WNT10A WNT10B WNT11 WNT16 WNT2 WNT2B WNT3 WNT3A WNT4 WNT5A WNT5B WNT6 WNT7A WNT7B WRN WT1 XCR1 XPA XRCC4 YTHDF2 ZAP70 ZBTB16 ZBTB20 ZBTB32 ZC3H12A ZEB1 ZEB2 ZIC2 ZNF205

Column: jciinsight-9-178213-s206.xlsx-Figure_7A-B__nanostring-HUGOSymbol
Genes (1766): A2M ABCB1 ABCF1 ABL1 ACOT12 ACSF3 ACTA2 ACTB ACTR3B ACVR1B ACVR1C ACVR2A ADA ADAM12 ADGRE1 ADGRE5 ADH4 ADH6 ADM ADORA2A AFDN AICDA AIRE AKAP1 AKR1C4 AKT1 AKT2 AKT3 ALCAM ALDOC ALK ALKBH2 ALKBH3 AMBP AMER1 AMH ANGPT1 ANGPT2 ANGPTL4 ANKRD28 ANLN ANP32B ANXA1 APC APH1B API5 APLNR APOA1 APOA2 APOA4 APOB APOC3 APOE APOL6 APOM APP AQP9 AR AREG ARG1 ARG2 ARID1A ARID1B ARID2 ARMH3 ARNT ARNT2 ASCL1 ASL ASPA ASPG ASPNAT ASXL1 ATF1 ATF2 ATF3 ATG10 ATG12 ATG16L1 ATG5 ATG7 ATM ATOX1 ATP11C ATP2A2 ATP5F1D ATP5ME ATR ATRX AURKA AURKB AXIN1 AXIN2 AXL B2M BAD BAG1 BAGE BAIAP3 BAMBI BAP1 BATF BATF3 BAX BBC3 BBS1 BCAT1 BCL10 BCL2 BCL2A1 BCL2L1 BCL6 BCL6B BCOR BDNF BID BIRC3 BIRC5 BIRC7 BLK BLM BLNK BLVRA BMI1 BMP2 BMP4 BMP5 BMP6 BMP7 BMP8A BMPR1B BNIP3 BNIP3L BRAF BRCA1 BRCA2 BRD2 BRD3 BRD4 BRD7 BRIP1 BST1 BST2 BTK BTLA C1QA C1QB C1QBP C1R C1S C2 C3 C3AR1 C4BPA C5 C5AR1 C6 C7 C8A C8B C8G C9 CACNA1C CACNA1D CACNA1E CACNA1G CACNA1H CACNA2D1 CACNA2D2 CACNA2D3 CACNA2D4 CACNB2 CACNB3 CACNB4 CACNG1 CACNG4 CACNG6 CALML3 CALML5 CALML6 CAMK2B CAMP CAPN2 CARD11 CARD9 CASP1 CASP10 CASP12 CASP3 CASP7 CASP8 CASP9 CBL CBLC CCL1 CCL11 CCL13 CCL14 CCL15 CCL16 CCL17 CCL18 CCL19 CCL2 CCL20 CCL21 CCL22 CCL23 CCL24 CCL25 CCL26 CCL27 CCL28 CCL4 CCL5 CCL7 CCL8 CCNA1 CCNA2 CCNB1 CCNB3 CCND1 CCND2 CCND3 CCNE1 CCNE2 CCNO CCR1 CCR2 CCR3 CCR4 CCR5 CCR6 CCR7 CCR9 CCRL2 CD14 CD160 CD163 CD164 CD180 CD19 CD1A CD1B CD1C CD1D CD1E CD2 CD200 CD207 CD209 CD22 CD24 CD244 CD247 CD27 CD274 CD276 CD28 CD300A CD33 CD34 CD36 CD37 CD38 CD3D CD3E CD3G CD4 CD40 CD40LG CD44 CD46 CD47 CD48 CD5 CD53 CD55 CD58 CD59 CD6 CD63 CD68 CD69 CD7 CD70 CD74 CD79A CD79B CD80 CD81 CD83 CD84 CD86 CD8A CD9 CD96 CD99 CDC14A CDC14B CDC20 CDC25A CDC25B CDC25C CDC6 CDC7 CDH1 CDH11 CDH2 CDH3 CDH5 CDK1 CDK2 CDK4 CDK6 CDKN1A CDKN1B CDKN1C CDKN2A CDKN2B CDKN2C CDKN2D CEACAM1 CEACAM3 CEACAM6 CEACAM8 CEBPA CEBPB CEBPE CENPF CEP55 CES3 CFB CFD CFI CFP CGAS CHAD CHEK1 CHIT1 CHUK CIC CLCF1 CLEC14A CLEC4A CLEC4C CLEC4E CLEC5A CLEC6A CLEC7A CLU CMA1 CMKLR1 CMTM4 CMTM6 CNOT2 CNTFR COL11A1 COL11A2 COL17A1 COL1A1 COL1A2 COL24A1 COL27A1 COL2A1 COL3A1 COL4A3 COL4A4 COL4A5 COL4A6 COL5A1 COL5A2 COL6A3 COL6A6 COLEC12 COMP COX4I1 COX5B COX6A1 COX6B1 COXFA4L2 CPA3 CPSF7 CR1 CR2 CRABP2 CREB1 CREB3L1 CREB3L3 CREB3L4 CREB5 CREBBP CRLF2 CRP CSF1 CSF1R CSF2 CSF2RB CSF3 CSF3R CST2 CT45A1 CTAGE1 CTCFL CTLA4 CTNNB1 CTSG CTSH CTSL CTSS CTSW CUL1 CX3CL1 CX3CR1 CXADR CXCL1 CXCL10 CXCL11 CXCL12 CXCL13 CXCL14 CXCL16 CXCL2 CXCL3 CXCL5 CXCL6 CXCL8 CXCL9 CXCR1 CXCR2 CXCR3 CXCR4 CXCR5 CXCR6 CXXC4 CXXC5 CYBB CYFIP2 CYLD CYP19A1 CYP8B1 DAB2 DACH2 DAXX DDB2 DDIT3 DDIT4 DDX43 DEFB1 DEFB134 DEPTOR DGLUCY DIPK2B DKK1 DKK2 DKK4 DLL1 DLL3 DLL4 DMBT1 DNAJC14 DNMT1 DNMT3A DOCK9 DPP4 DSC3 DSP DST DTX1 DTX3 DTX3L DTX4 DUOX1 DUSP1 DUSP10 DUSP2 DUSP4 DUSP5 DUSP6 DUSP8 E2F1 E2F3 E2F4 E2F5 EBI3 ECSIT EDN1 EFNA1 EFNA2 EFNA3 EFNA5 EGF EGFR EGR1 EGR2 EHHADH EIF2AK2 EIF2B4 EIF4EBP1 EIF5AL1 ELANE ELK1 ELMO1 ELOB ENDOG ENG ENO1 ENTPD1 EOMES EP300 EPCAM EPHA2 EPM2AIP1 EPO EPOR ERBB2 ERCC2 ERCC3 ERCC6 ERG ERO1A ESR1 ESR2 ETS1 ETS2 ETV1 ETV4 ETV7 EWSR1 EXO1 EYA1 EZH2 F12 F13A1 F2RL1 FAAP24 FADD FAM124B FANCA FANCB FANCC FANCE FANCF FANCG FANCL FAP FAS FASLG FBP1 FBXW7 FCAR FCER1A FCER1G FCER2 FCGRT FCN1 FCRL2 FEN1 FEZ1 FGF1 FGF10 FGF11 FGF12 FGF13 FGF14 FGF16 FGF17 FGF18 FGF19 FGF2 FGF20 FGF21 FGF22 FGF23 FGF3 FGF4 FGF5 FGF6 FGF7 FGF8 FGF9 FGFR1 FGFR2 FGFR3 FGFR4 FH FLG FLNA FLNB FLNC FLT1 FLT3 FLT3LG FN1 FOLH1 FOS FOSL1 FOXA1 FOXA2 FOXC1 FOXJ1 FOXL2 FOXM1 FOXO4 FOXP3 FPR1 FPR2 FPR3 FST FSTL3 FUBP1 FUT4 FUT5 FUT7 FUT8 FYN FZD1 FZD10 FZD2 FZD3 FZD4 FZD5 FZD6 FZD7 FZD8 FZD9 G6PD GABPA GADD45A GADD45B GADD45G GADL1 GAGE1 GAS1 GATA1 GATA2 GATA3 GBP1 GBP2 GBP4 GDF15 GDF6 GHR GIMAP4 GIMAP6 GLI1 GLI3 GLS GLUD1 GLUL GMIP GNA11 GNAQ GNAS GNG12 GNG4 GNG7 GNGT1 GNLY GOT1 GOT2 GPC4 GPI GPR160 GPSM3 GPT GPX1 GPX4 GRB2 GRB7 GRIA3 GRIN1 GRIN2A GRIN2B GSK3B GTF2H3 GTF3C1 GUSB GZMA GZMB GZMH GZMK GZMM H2AX H3-5 H3C10 H3C2 H3C8 HACD2 HAMP HAVCR2 HCK HDAC1 HDAC10 HDAC11 HDAC2 HDAC3 HDAC4 HDAC5 HDAC6 HDC HELLS HERC6 HES1 HES5 HEY1 HGF HHEX HHIP HIF1A HK1 HK2 HLA-A HLA-B HLA-C HLA-DMA HLA-DMB HLA-DOA HLA-DOB HLA-DPA1 HLA-DPB1 HLA-DQA1 HLA-DQA2 HLA-DQB1 HLA-DRA HLA-DRB3 HLA-DRB4 HLA-DRB5 HLA-E HLA-F HLA-G HMGA1 HMGA2 HMGB1 HMGN5 HNF1A HOXA10 HOXA11 HOXA9 HPGD HPRT1 HRAS HSD11B1 HSD17B8 HSP90B1 HSPA1A HSPA2 HSPB1 IBSP ICAM1 ICAM2 ICAM3 ICAM4 ICAM5 ICOS ID1 ID2 ID4 IDH1 IDH2 IDO1 IER3 IFI16 IFI27 IFI35 IFI6 IFIH1 IFIT1 IFIT2 IFIT3 IFITM1 IFITM2 IFNA1 IFNA2 IFNA7 IFNA8 IFNAR1 IFNAR2 IFNB1 IFNG IFNGR1 IFNGR2 IFNL1 IFT70A IGF1 IGF1R IGF2R IGFBP3 IGLL1 IHH IKBKB IKBKE IKBKG IL10 IL10RA IL11 IL11RA IL12A IL12B IL12RB1 IL12RB2 IL13 IL13RA1 IL13RA2 IL15 IL15RA IL16 IL17A IL17B IL17F IL17RA IL17RB IL18 IL18R1 IL18RAP IL19 IL1A IL1B IL1R1 IL1R2 IL1RAP IL1RAPL2 IL1RN IL2 IL20RA IL20RB IL21 IL21R IL22 IL22RA1 IL22RA2 IL23A IL23R IL24 IL25 IL26 IL27 IL2RA IL2RB IL2RG IL3 IL32 IL33 IL33R IL34 IL36R IL3RA IL4 IL4R IL5 IL5RA IL6 IL6R IL6ST IL7 IL7R IL9 ILF3 INHBA INHBB INPP5D IRAK1 IRAK2 IRAK3 IRAK4 IRF1 IRF2 IRF3 IRF4 IRF5 IRF7 IRF8 IRF9 IRGM IRS1 ISG15 ISG20 ITCH ITGA1 ITGA2 ITGA2B ITGA3 ITGA4 ITGA5 ITGA6 ITGA7 ITGA8 ITGA9 ITGAE ITGAL ITGAM ITGAV ITGAX ITGB1 ITGB2 ITGB3 ITGB4 ITGB6 ITGB7 ITGB8 ITK ITPK1 JADE1 JAG1 JAG2 JAK1 JAK2 JAK3 JAM3 JAML JUN JUNB JUP KAT2B KBTBD8 KDM5C KDM6A KDR KEAP1 KIF2C KIR3DL3 KIT KITLG KLF4 KLRB1 KLRC1 KLRD1 KLRF1 KLRG1 KMT2C KMT2D KRAS KRT1 KRT10 KRT14 KRT18 KRT19 KRT5 KRT7 KYAT1 L1CAM LAG3 LAIR1 LAIR2 LAMA1 LAMA3 LAMA5 LAMB3 LAMB4 LAMC2 LAMC3 LAMP1 LAMP2 LAMP3 LAT LBP LCK LCN2 LCOR LCP1 LDHA LDHB LEF1 LEFTY1 LEFTY2 LEP LEPR LFNG LGALS3 LGR5 LIF LIFR LIG4 LILRA1 LILRA3 LILRA4 LILRA5 LILRB1 LILRB2 LILRB3 LILRB4 LOXL2 LRP1 LRP2 LRP5 LRP6 LRRC32 LRRN3 LTA LTB LTBP1 LTBR LTF LTK LY6E LY86 LY9 LY96 LYN LYZ MAD2L2 MAF MAGEA1 MAGEA12 MAGEA4 MAGEB2 MAGEC1 MAGEC2 MAML2 MAP2K1 MAP2K2 MAP2K4 MAP2K6 MAP3K1 MAP3K12 MAP3K13 MAP3K14 MAP3K20 MAP3K5 MAP3K7 MAP3K8 MAP4K2 MAPK1 MAPK10 MAPK11 MAPK12 MAPK14 MAPK3 MAPK8 MAPK8IP1 MAPK8IP2 MAPK9 MAPKAPK2 MAPT MARCO MASP1 MASP2 MAVS MBL2 MBNL1 MBNL3 MCAM MCAT MCL1 MCM2 MCM4 MCM5 MCM7 MDC1 MDM2 MDM4 ME2 MECOM MED12 MEF2C MEFV MELK MEN1 MERTK MET MFGE8 MFNG MGMT MIB1 MICA MICB MIF MKI67 MLANA MLF1 MLH1 MLLT3 MLPH MME MMP1 MMP11 MMP3 MMP7 MMP9 MMRN2 MNAT1 MNX1 MPL MPO MPPED1 MR1 MRC1 MRE11 MRM2 MRPL19 MS4A1 MS4A2 MS4A4A MS4A6A MSH2 MSH6 MSR1 MSRB2 MST1R MTF1 MTF2 MTOR MUC1 MUC4 MUTYH MX1 MXI1 MYB MYBL2 MYC MYCN MYCT1 MYD88 NAALAD2 NASP NAT1 NBN NCAM1 NCF4 NCOR1 NCOR2 NCR1 NDC1 NDC80 NDUFA1 NDUFA11 NDUFA12 NDUFA13 NDUFA2 NDUFA3 NDUFA6 NDUFA7 NDUFB1 NDUFB10 NDUFB11 NDUFB4 NDUFB7 NDUFB8 NDUFS7 NDUFS8 NECTIN1 NECTIN2 NEFL NEIL1 NF1 NF2 NFAM1 NFATC1 NFATC2 NFATC3 NFATC4 NFE2L2 NFIL3 NFKB1 NFKB2 NFKBIA NFKBIE NFKBIZ NGF NGFR NID2 NKD1 NKG7 NKX2-1 NKX3-1 NLRC5 NLRP3 NOD1 NOD2 NODAL NOG NOS1 NOS2 NOS3 NOTCH1 NOTCH2 NOTCH3 NOX1 NPM1 NPM2 NR3C1 NR4A1 NR4A3 NRAS NRDE2 NRP1 NSD1 NSD2 NSD3 NT5E NTF3 NTHL1 NTRK1 NTRK2 NUF2 NUMBL NUP107 NUPR1 OAS1 OAS2 OAS3 OASL OAT OAZ1 OLFML2B OLR1 OPN3 ORC6 OSM OTC OTOA P2RY13 P4HA1 P4HA2 PAK3 PAK5 PALMD PARP12 PARP4 PARP9 PASD1 PAX3 PAX5 PAX8 PBK PBRM1 PBX1 PBX3 PC PCK1 PCK2 PCNA PDCD1 PDCD1LG2 PDGFA PDGFB PDGFC PDGFD PDGFRA PDGFRB PDK1 PDPN PDZK1IP1 PEBP1 PECAM1 PF4 PFKFB3 PFKM PGF PGM2 PGPEP1 PGR PHF6 PHGDH PIAS4 PIK3CA PIK3CB PIK3CD PIK3CG PIK3R1 PIK3R2 PIK3R3 PIK3R5 PIM1 PIN1 PITX2 PKM PKMYT1 PKP3 PLA1A PLA2G10 PLA2G1B PLA2G2A PLA2G3 PLA2G4A PLA2G4C PLA2G4E PLA2G4F PLA2G5 PLA2G6 PLAT PLAU PLAUR PLCB1 PLCB4 PLCE1 PLCG2 PLD1 PLK1 PLOD2 PMAIP1 PMCH PMEL PML PMS2 PNMA1 PNOC POLB POLD1 POLD4 POLE2 POLR1B POLR1G POLR2A POLR2D POLR2H POLR2J POU2AF1 POU2F2 POU5F1 PPARG PPARGC1A PPARGC1B PPBP PPL PPP2CB PPP2R1A PPP2R2B PPP2R2C PPP2R3A PPP3CA PPP3CB PPP3CC PPP3R1 PPP3R2 PRAME PRC1 PRDM1 PRDX5 PRF1 PRG2 PRKAA2 PRKACA PRKACB PRKACG PRKAR1B PRKAR2A PRKAR2B PRKCA PRKCB PRKCD PRKCE PRKCG PRKDC PRKX PRL PRLR PRM1 PRMT8 PROM1 PRR5 PRUNE1 PSAT1 PSEN1 PSEN2 PSMB10 PSMB2 PSMB5 PSMB7 PSMB8 PSMB9 PSMC4 PSMD7 PSPH PTCD2 PTCH1 PTCRA PTGDR2 PTGER4 PTGS2 PTPN11 PTPN5 PTPRC PTPRR PTTG2 PUM1 PURA PVR PVRIG PYCARD PYCR1 PYCR2 PYCR3 RAB7A RAC1 RAC2 RAC3 RAD21 RAD50 RAD51 RAD51C RAD52 RAF1 RAG1 RANBP2 RASAL1 RASGRF1 RASGRF2 RASGRP1 RASGRP2 RB1 RBL2 RBP4 RBX1 REL RELA RELB RELN REN REPS1 RET RFC3 RFC4 RGMB RHOA RHOB RICTOR RIGI RIMKLA RIMKLB RIN1 RIPK1 RIPK2 RIPK3 RNF43 RNLS ROBO4 ROCK1 ROR2 RORA RORC RPA3 RPL23 RPL7A RPLP0 RPS27A RPS6 RPS6KA5 RPS6KA6 RPS6KB1 RPTOR RRAD RRAS2 RRM2 RSAD2 RUNX1 RUNX1T1 RUNX3 RXRG RYBP S100A12 S100A8 S100A9 S100B SAMD9 SAMSN1 SBNO2 SELE SELENOK SELL SELP SELPLG SEMG1 SERINC1 SERINC2 SERINC3 SERINC5 SERPINA1 SERPINB2 SERPINB5 SERPING1 SERPINH1 SETBP1 SETD2 SF3A1 SF3B1 SFN SFRP1 SFRP2 SFRP4 SFXN1 SGK1 SGK2 SH2B2 SH2D1A SH2D1B SHC1 SHC2 SHC3 SHC4 SIGIRR SIGLEC1 SIGLEC5 SIGLEC8 SIN3A SIRPA SIRPB2 SIRT4 SIX1 SKP1 SKP2 SLAMF1 SLAMF6 SLAMF7 SLC11A1 SLC16A1 SLC16A2 SLC1A5 SLC25A1 SLC2A1 SLC39A6 SLC7A5 SMAD2 SMAD3 SMAD4 SMAD5 SMAD9 SMAP1 SMARCA4 SMARCB1 SMC1A SMC1B SMC3 SMO SMPD3 SNAI1 SNAI2 SNCA SOCS1 SOCS2 SOCS3 SOD1 SOD2 SOS1 SOS2 SOST SOX10 SOX11 SOX17 SOX2 SOX9 SP1 SPA17 SPACA3 SPANXB1 SPIB SPINK1 SPINK5 SPN SPO11 SPOP SPP1 SPRED1 SPRY1 SPRY2 SPRY4 SRD5A2 SREBF1 SRP54 SRR SRSF2 SSX1 ST6GAL1 STAG2 STAT1 STAT2 STAT3 STAT4 STAT5B STAT6 STC1 STING1 STK11 STK11IP STMN1 SUV39H2 SYCP1 SYK SYT17 TAB1 TACSTD2 TAF3 TAL1 TANK TAP1 TAP2 TAPBP TAPBPL TBC1D10B TBK1 TBL1XR1 TBP TBX21 TBXAS1 TCF3 TCF7 TCF7L1 TCL1A TCL1B TDO2 TECR TERT TET2 TFDP1 TFE3 TFEB TFRC TGFB1 TGFB2 TGFB3 TGFBR1 TGFBR2 THBD THBS1 THBS4 THEM4 THY1 TIAM1 TICAM1 TIE1 TIGIT TIRAP TLK2 TLR1 TLR10 TLR2 TLR3 TLR4 TLR5 TLR6 TLR7 TLR8 TLR9 TLX1 TMEFF2 TMEM140 TMEM163 TMEM45B TMPRSS2 TMUB2 TNC TNF TNFAIP3 TNFAIP6 TNFRSF10A TNFRSF10B TNFRSF10C TNFRSF10D TNFRSF11A TNFRSF11B TNFRSF12A TNFRSF13B TNFRSF13C TNFRSF14 TNFRSF17 TNFRSF18 TNFRSF1A TNFRSF1B TNFRSF25 TNFRSF4 TNFRSF8 TNFRSF9 TNFSF10 TNFSF11 TNFSF12 TNFSF13 TNFSF13B TNFSF14 TNFSF15 TNFSF18 TNFSF4 TNFSF8 TNFSF9 TNKS TNN TNR TOLLIP TOP2A TOX TP53 TP73 TPI1 TPM1 TPM4 TPO TPR TPTE TRAF1 TRAF2 TRAF3 TRAF6 TRAF7 TRAT1 TREM1 TREM2 TRIM21 TSC1 TSHR TSLP TSPAN7 TTK TTPA TTR TUBB TWF1 TWIST1 TWIST2 TXK TXN2 TXNIP TYK2 TYMP TYMS UBA7 UBB UBC UBE2C UBE2T ULBP2 UQCR10 UQCR11 UQCRQ USP9Y UTY VCAM1 VCAN VEGFA VEGFB VEGFC VEGFD VHL VSIR VTCN1 WDR76 WEE1 WIF1 WIPF1 WNT10A WNT10B WNT11 WNT16 WNT2 WNT2B WNT3 WNT3A WNT4 WNT5A WNT5B WNT6 WNT7A WNT7B WRN WT1 XCR1 XPA XRCC4 YTHDF2 ZAP70 ZBTB16 ZBTB20 ZBTB32 ZC3H12A ZEB1 ZEB2 ZIC2 ZNF205
